Paper: PMC13694771
Gene lists read by software from the paper's tables and supplementary files (Rummagene). Names were converted to human gene symbols, whatever the organism studied; row order is not kept.

Column: mmc1.docx-0-Gene
Genes (7): ARG1, GAPDH, HMOX1, IL10, IL6, MRC1, TNF
